Paper: PMC7833204
Gene lists read by software from the paper's tables and supplementary files (Rummagene). Names were converted to human gene symbols, whatever the organism studied; row order is not kept.

Column: main.nxml--Cytokine
Caption: the Covid-19 cohort than in controls at the time of admission to the ICU (**Table 3**)  Plasma Cytokine Concentrations Covid-19 vs ControlsIL-1bIL-1raIL-2IL-4IL-6IL-7IL-8IL-9IL-10IL-12IL-13IL-17AEotaxinFGF basicG-CSFGM-CSFIFN-gIP-10MCP-1MIP-1aPDGF-bbMIP-1bRANTESTNF-a
Genes (13): CCL2 CCL5 CXCL10 IL10 IL13 IL17A IL1RN IL2 IL4 IL6 IL7 IL9 TNF
